Paper: PMC6681056
Gene lists read by software from the paper's tables and supplementary files (Rummagene). Names were converted to human gene symbols, whatever the organism studied; row order is not kept.

Column: animals-09-00400.nxml--Nutrient_Intake_g_day
Genes (5): CFTR, CP, DMPK, NRG1, SGCA
